Source: Rummagene, which extracts columns of genes from supplementary tables. Genes are given as human symbols even where the study used another organism, and not in the table's order.

Genes (9): CX3CL1, CTLA4, IL12A, IL10, CXCL10, PDCD1, TGFB1, IFNG, CXCL9
Column: v1.xml-Table_1-Gene

Paper: PMC6814532
